Paper: PMC5634787
Source: Rummagene, which extracts columns of genes from supplementary tables. Genes are given as human symbols even where the study used another organism, and not in the table's order.

Column: elife-26851-fig9-data1.docx-0-Protein
Caption: Immunolocalization data reported by other published studies or our current study are summarized in **Figure 9—source data 1**  Summary of immunolocalization of proteins in mitochondria-rich cells
Genes (9): SCNN1A BSND SLC26A4 SCNN1B ATP1A1 SCNN1G SLC4A9 ATP6V1B1 ATP6V0A4
